Gene lists read by software from the paper's tables and supplementary files (Rummagene). Names were converted to human gene symbols, whatever the organism studied; row order is not kept.

Genes (30): RRP8 ATF4 HK1 PFKP GPI GAPDH PDHA1 MPC1 CPEB4 TAC4 GNPDA1 TPI1 HOOK1 KCNA4 LDHC HADHA MYH6 PIGC KLK1 PGK1 ENO1 PGAM1 BPGM ENO2 NUAK2 G6PC1 PFKM HIGD1A PCK1 PKM
Column: pone.0217978.s005.xlsx-Glucose_Figure_SNEA-Name
Caption: **S5 Table**  GO-term enrichment analysis of target genes predicted to be targeted by differentially expressed miRNAs between treatment groups and Pathway Studio Sub-Network Enrichment Analysis (SNEA) results.(XLSX)  Click here for additional data file

Paper: PMC6563994
